Gene lists read by software from the paper's tables and supplementary files (Rummagene). Names were converted to human gene symbols, whatever the organism studied; row order is not kept.

Genes (5): TNFRSF1A, TNF, CCL5, CCL2, CXCL10
Column: v1.xml-Table_1-Gene

Paper: PMC7010565
